Source: Rummagene, which extracts columns of genes from supplementary tables. Genes are given as human symbols even where the study used another organism, and not in the table's order.

Genes (1563): AARSD1, ABCB10, ABCC2, ACADM, ACAT2, ACBD3, ACKR3, ACKR5, ACP2, ACP4, ACSBG1, ACSL4, ACSL5, ACSS2, ACTL8, ACTRT3, ADAM32, ADAMTSL4, ADAT3, ADCY10, ADGRF3, ADIPOR2, ADORA1, ADSS1, AGAP2, AGER, AGL, AGPAT4, AGPAT5, AHDC1, AIMP2, AKAP17A, AKNAD1, AKR1C2, AKT3, ALAS2, ALDH1B1, ALDH8A1, ALDOA, ALDOC, ALG1, ALG10, ALG6, ALG8, ALOX5, ALPG, ALPK2, ALPP, AMMECR1, AMN1, AMZ1, ANG, ANGPT2, ANKEF1, ANKFN1, ANKRD10, ANKRD16, ANKRD33B, ANKRD34A, ANKRD37, ANKRD63, ANKRD9, ANTXR1, ANXA10, ANXA8, AOC2, AOC3, AP4S1, AP5B1, APBB1, APOE, APOL3, AQP1, AQP3, ARF4, ARHGAP10, ARHGAP8, ARHGDIB, ARHGEF25, ARHGEF39, ARID3B, ARL17B, ARL4C, ARL5B, ARMC5, ARPC4, ARRDC4, ARTN, ARV1, ASB13, ASF1A, ASF1B, ASIC3, ASIC4, ASNS, ASPM, ASPRV1, ASRGL1, ASS1, ATAD3C, ATF3, ATF5, ATG12, ATG9B, ATL1, ATOH8, ATP6V1E2, ATRIP, AURKA, AURKC, AVPI1, B3GALT6, B3GALT9, B3GLCT, B4GAT1, BAG2, BAIAP2L2, BBC3, BCAN, BCDIN3D, BDKRB1, BDNF, BEND3, BHLHE40, BICDL1, BIRC3, BIRC5, BLOC1S3, BLOC1S4, BMP8A, BNIPL, BORCS8, BRCA1, BRCA2, BRD2, BRD3OS, BRI3, BRICD5, BRIP1, BST2, BTBD19, BTG1, BUB1, BUB1B, C10orf105, C11orf68, C11orf98, C17orf113, C1QTNF1, C1QTNF12, C1S, C1orf50, C2, C22orf23, C3, C6orf120, C6orf141, CA14, CA5B, CA9, CAB39L, CABLES1, CACNA1C, CALB1, CALB2, CALHM3, CALHM5, CAPN12, CAPN14, CAPS, CARD14, CASP10, CASP6, CASTOR1, CATSPER1, CATSPERG, CAVIN1, CAVIN3, CBLN3, CBX2, CCDC102A, CCDC116, CCDC122, CCDC157, CCDC184, CCDC186, CCDC28B, CCDC71, CCDC87, CCDC9, CCL22, CCL26, CCN2, CCNA2, CCNB1, CCNB1IP1, CCNE2, CCNF, CCNG2, CCNJL, CCSER2, CD200R1, CD247, CD27, CD300A, CD5, CD55, CD59, CD6, CD8A, CD9, CDA, CDC25A, CDC45, CDCA2, CDCA8, CDH23, CDHR5, CDK11A, CDK2AP2, CDK5RAP3, CDKN1C, CDKN2D, CDPF1, CDX2, CEBPA, CELA2A, CELA2B, CENPB, CENPF, CENPM, CENPO, CENPS, CEP162, CEP19, CEP295, CEP295NL, CEP41, CEP85L, CFAP157, CFAP184, CFAP20DC, CFAP44, CFAP53, CFB, CHAC2, CHAF1A, CHAT, CHDH, CHMP6, CHP1, CHRNA10, CHST14, CHTF8, CIB1, CIMAP2, CIMIP2C, CIP2A, CIRSR, CISH, CLCN1, CLCN6, CLDN12, CLDN4, CLIC3, CLK1, CLN6, CLSPN, CNTFR, CNTNAP3C, COG2, COG8, COL13A1, COL17A1, COL20A1, COL4A6, COL5A3, COMMD4, CORO2B, COX6B2, CPEB3, CPOX, CPSF6, CPT1C, CREB3L4, CREB5, CREBRF, CRELD1, CRPPA, CRY2, CRYBG2, CRYBG3, CSAD, CSF2, CSH2, CSRNP3, CST1, CSTA, CTDSP1, CTH, CTR9, CTTNBP2, CUEDC1, CUL1, CUX2, CXADR, CXCL8, CXXC4, CXorf38, CYB561D2, CYBC1, CYP11A1, CYP27A1, CYP2E1, CYP4F11, CYP4F12, CYP4F3, CYP4F8, CYP51A1, CYREN, CYTH4, DAB2IP, DAPP1, DARS2, DBNL, DBP, DCAKD, DCBLD2, DCLK1, DCLRE1A, DDIT3, DDN, DDR2, DDX28, DDX47, DENND1C, DENND2A, DENND2C, DENND3, DEPDC1, DEPDC1B, DGCR8, DHCR24, DHCR7, DHDH, DHFR, DHFR2, DHH, DHPS, DHRS13, DHRS2, DHX37, DHX58, DHX9, DIABLO, DIS3L, DLGAP5, DLL3, DLX1, DNAAF10, DNAH17, DNAI2, DNAJB1, DNAJB13, DNAJB2, DNAJB5, DNAJB9, DNAJC11, DNAJC25, DNAJC30, DNASE1L1, DNHD1, DOLK, DPYSL4, DQX1, DRC1, DRC10, DRC2, DRD4, DSC3, DST, DTX3L, DUSP1, DUSP10, DUSP16, DUSP5, DUSP8, DYNC2H1, DYNLT4, DYRK4, E2F2, EBI3, EBP, ECM1, ECRG4, EDN2, EEF2KMT, EEFSEC, EFCAB12, EFCC1, EFNA4, EFNA4-EFNA3, EGLN3, EGR4, EHD1, EID2, EID3, EIF1, EIF1B, EIF2AK3, EIF4A1, ELAC1, ELL2, ELOA, ELOVL5, EMG1, EML2, EMP1, ENC1, ENOSF1, ENOX2, ENTPD1, EOLA2, EPAS1, EPHB3, EPHX3, EPM2AIP1, EPN3, ERCC6L, EREG, ERFL, ERG28, ESCO2, ETV1, EVA1A, EXO1, EXO5, EXOSC6, EXT1, F10, F11R, FA2H, FABP6, FADD, FAHD1, FAIM, FAM111A, FAM111B, FAM131B, FAM177A1, FAM209B, FAM20A, FAM216A, FAM229A, FAM50B, FAM78A, FANCD2, FANCF, FANCL, FASN, FAT2, FBLN2, FBXL19, FCN3, FDFT1, FECH, FEM1C, FEN1, FES, FGD2, FGD6, FGF17, FGF19, FGF22, FGF8, FGFBP1, FGFBP3, FHL1, FIRRM, FJX1, FKBP11, FKBP1C, FKBP5, FKRP, FMNL3, FMO4, FN3K, FNDC8, FOLR1, FOXA2, FOXA3, FOXO3, FOXRED1, FOXRED2, FPGT, FRAT1, FRMD4B, FRZB, FSCN2, FTL, FTSJ3, FUS, FUT3, FXYD7, FZD5, FZD9, GABARAPL1, GABRG2, GADD45A, GADD45B, GADD45G, GALNT1, GALNT3, GALNT7, GAST, GATA5, GBP2, GCK, GCNT4, GCOM1, GCSAM, GDA, GDAP1, GDF15, GEM, GEMIN4, GEMIN7, GEN1, GFOD1, GFPT1, GINS2, GINS4, GJA1, GJB2, GJB3, GK, GKAP1, GLI1, GLIPR1, GLIS3, GLUD1, GLUD2, GM2A, GNA15, GNAL, GNLY, GOLGA2, GOLGA6L10, GOLGA6L9, GOLT1B, GOPC, GP1BA, GPATCH4, GPD1, GPER1, GPR137C, GPR15, GPR3, GPRC5A, GPT, GRHL3, GSDMB, GTF3C6, GTSE1, GUCA1B, GYS1, H2AC20, H2AC6, H2AX, H2BC11, H2BC18, H2BC21, H2BC4, H3C10, HABP4, HAP1, HAPLN2, HAPLN3, HARBI1, HASPIN, HAUS8, HBE1, HBEGF, HBG2, HBP1, HCN3, HDDC3, HDHD3, HEBP1, HECA, HECW2, HERPUD1, HES4, HFE, HGH1, HIGD1B, HKDC1, HLA-B, HLA-DOB, HLA-DQA1, HLA-E, HMGCR, HMGCS1, HMGN2, HMMR, HNF4A, HNF4G, HNRNPM, HOXA7, HOXB13, HOXB2, HOXC4, HPS6, HRCT1, HRNR, HS3ST3B1, HSD11B2, HSP90B1, HSPA1A, HSPA1B, HSPA1L, HSPA5, HTR1B, HYCC2, HYLS1, HYPK, ICAM1, ICAM5, IDI1, IFFO1, IFFO2, IFI27, IFI30, IFI6, IFIT5, IFITM1, IFITM10, IFT46, IFT56, IFT70A, IGF2BP3, IGSF22, IGSF8, IKBKE, IL11, IL12A, IL12RB2, IL15, IL17B, IL18BP, IL20RA, IL31RA, IL32, INKA1, INO80B, INSIG1, INSYN1, INTS14, INTS5, IPO9, IQCC, IRAK1BP1, IRF6, IRF7, IRS2, IRX4, IRX6, ISG15, ISG20, ISL2, ITGB2, ITPRIPL1, IZUMO4, JADE2, JAGN1, JMJD7, JOSD2, JUN, JUNB, JUND, KAT14, KCMF1, KCNJ14, KCNK13, KCNK3, KCTD11, KCTD14, KCTD7, KHDC1L, KHDC4, KIAA0040, KIF11, KIF15, KIF17, KIF20A, KIF23, KIF24, KIF4A, KIF7, KISS1, KISS1R, KLF6, KLF7, KLF9, KLHDC7A, KLHL15, KLHL24, KLHL27, KLHL28, KLRC2, KLRD1, KPNA2, KRCC1, KRT10, KRT14, KRT15, KRT16, KRT20, KRT34, KRT4, KRT6A, KRT6C, KRT7, KRT86, KRTAP2-2, KRTAP2-3, KRTAP2-4, KRTAP3-1, KRTAP4-9, KRTDAP, KYAT1, L3MBTL1, LACTB2, LAMA3, LAMB2, LAMB3, LAMC2, LATS2, LBHD1, LBX2, LCA5L, LCAT, LCMT2, LCN2, LCP1, LDLR, LEMD1, LENG8, LENG9, LFNG, LGALS7, LGALS7B, LGALS9, LGI4, LGR4, LIPG, LMAN1, LMAN2L, LMNB1, LMTK3, LOC102724159, LOC124903372, LONRF2, LPIN1, LRATD2, LRIF1, LRP11, LRR1, LRRC45, LRRCC1, LRTM2, LTA, LTN1, LVRN, LY6K, LYL1, LYNX1-SLURP2, LYPD3, LYRM2, MAB21L4, MAEA, MAFF, MAFK, MAGEB1, MAGEB17, MAGEB3, MAJIN, MALL, MAML2, MAML3, MAP1A, MAP1LC3B, MAP3K13, MAP3K14, MAP3K8, MAP7D2, MARCHF3, MARCHF4, MARCO, MATR3, MB21D2, MBD1, MBD6, MBLAC2, MBNL2, MBOAT2, MCM10, MCM2, MCM3, MCM4, MCM5, MCM6, MCM7, MED7, MED8, MEF2C, MEF2D, MEIOSIN, MEIS2, MEPCE, MEX3A, MEX3B, MFN1, MFSD2B, MGAT2, MGLL, MICA, MICB, MID2, MINDY2, MIPEP, MIS12, MISO1, MKI67, MKNK2, MLC1, MLKL, MMACHC, MMP1, MMP28, MMRN2, MMUT, MOCS3, MORC2, MPZL3, MRAP2, MRFAP1L1, MRM2, MROH8, MRPS11, MRTO4, MSLN, MSMO1, MT1E, MTERF3, MTHFR, MTUS1, MUC4, MVD, MVK, MXD1, MYB, MYBL2, MYCL, MYD88, MYH14, MYH15, MYL2, MYO5C, NAA80, NAE1, NASP, NCAPG, NCAPH, NCBP1, NCOA5, NDC80, NDUFV2, NECTIN3, NEDD9, NEIL3, NEK3, NETO2, NEU1, NEURL3, NFKB1, NFKBIA, NGLY1, NHLH1, NKX2-8, NKX6-1, NLRP1, NLRP5, NMNAT1, NOCT, NOP2, NOP56, NOTCH1, NOTCH4, NPC1L1, NPIPA7, NPIPA9, NPPC, NR1D1, NR1I3, NR4A1, NR5A2, NRGN, NRIP2, NT5M, NTAQ1, NTN5, NTSR1, NUAK2, NUDT18, NUDT19, NUDT7, NUF2, NUP88, NUPR1, NXNL2, NYAP1, ODC1, OIP5, OPN1SW, OPRL1, OPTN, ORC5, OSBP, OSM, PABIR1, PABPN1L, PALS2, PAM16, PARD6B, PARP11, PARPBP, PARS2, PBRM1, PBX4, PCDH12, PCDH7, PCDHAC2, PCDHGA10, PCDHGB7, PCK1, PCLAF, PCSK9, PDE3B, PDE4B, PDF, PDIA4, PDLIM5, PDZK1IP1, PEA15, PEAR1, PER1, PEX12, PEX3, PFAS, PFKFB2, PGAP4, PGLYRP3, PGPEP1, PHC2, PHF1, PHF7, PHKG1, PHLDA2, PHLDB2, PHOSPHO2, PI4K2A, PIF1, PIGA, PIGL, PIGM, PIGW, PIK3IP1, PIM1, PIM3, PIMREG, PINK1, PIP4P1, PJA2, PKD1L2, PKD2, PKIB, PLA2G2A, PLA2G4C, PLAC9, PLAG1, PLAGL1, PLCD1, PLD4, PLEKHA4, PLEKHG2, PLEKHG4, PLEKHG6, PLK1, PLK2, PLK3, PLK4, PLOD2, PLPP5, PLPP6, PMEPA1, PNMT, PNPLA3, PNPLA8, POFUT1, POFUT2, POGLUT1, POGLUT3, POLA1, POLDIP3, POLE, POLN, POLQ, POLR1A, POLR3C, POLR3H, POP1, POTEF, PPEF1, PPP1R10, PPP1R15A, PPP1R15B, PPP2R1B, PPP3CA, PPT1, PPTC7, PRDM10, PRF1, PRICKLE2, PRIM1, PRKAA2, PRKACB, PRKAR1B, PRKCQ, PRMT6, PRR19, PRR22, PRSS22, PRSS53, PRSS8, PSD4, PSKH1, PSMG1, PSPN, PTER, PTGDS, PTGS1, PTK6, PTPN1, PTPN7, PTPRJ, PTPRM, PWP2, PWWP3B, PXMP2, PYCR3, PYM1, QPCTL, QSER1, RAB15, RAB23, RAB27B, RAB30, RAB33B, RAB38, RAB3A, RAB3B, RAB41, RAB5B, RAD50, RAD51D, RAET1G, RAET1L, RALGDS, RANBP6, RASD1, RASD2, RASSF1, RASSF5, RBBP9, RBL1, RBM15, RBM15B, RBM24, RBM44, RBP5, RCBTB2, RDH16, REC8, REL, REM2, RET, RGPD6, RGS16, RGS2, RGS5, RHBDL1, RHOB, RHOF, RIN3, RINL, RIOK3, RIOX1, RIPK1, RMDN2, RNASEH2B, RND3, RNF103-CHMP3, RNF112, RNF152, RNF170, RNF225, RNF39, RNF43, ROCK2, RPAP2, RPE65, RPP25, RPP25L, RPRD2, RPTOR, RRAD, RRAS, RRM2, RRP12, RRP1B, RRS1, RSRP1, RWDD2B, RWDD3, S100A14, S100P, S1PR2, SAA1, SAA2, SACK1D, SACK1E, SACK1H, SALL4, SAMD11, SAMD13, SAMD3, SAMD5, SAMD9, SASH3, SAT1, SAXO4, SBDS, SBNO2, SBSN, SC5D, SCD, SCLT1, SCML1, SCNN1G, SCT, SDC4, SDCBP2, SDR42E1, SDSL, SEC14L4, SELENOI, SELL, SEMA3A, SEMA7A, SENP8, SEPHS2, SERF1B, SERHL2, SERPINA1, SERPINB7, SERPINE1, SERPINF2, SERPING1, SESN2, SETMAR, SEZ6, SEZ6L2, SFPQ, SFTPA2, SFXN2, SGK2, SGO1, SGO2, SH2B3, SH2D3A, SH2D4A, SH2D6, SHCBP1, SHF, SIGLEC1, SIGLEC10, SIRPA, SIRT5, SIRT7, SIX2, SKA3, SKIDA1, SLC10A4, SLC15A2, SLC16A13, SLC16A4, SLC16A6, SLC19A1, SLC1A4, SLC1A6, SLC20A1, SLC22A17, SLC22A31, SLC25A1, SLC25A10, SLC25A13, SLC25A25, SLC25A27, SLC26A1, SLC28A2, SLC2A14, SLC2A3, SLC30A1, SLC35C1, SLC35E2B, SLC35E3, SLC35E4, SLC35G1, SLC35G5, SLC38A1, SLC38A7, SLC43A3, SLC5A3, SLC6A17, SLC7A2, SLC9A9, SLCO3A1, SLPI, SMC2, SMIM10L2A, SMIM38, SMPDL3B, SMTNL1, SNAI2, SNN, SNX22, SNX31, SOCS1, SOX12, SPACDR, SPARC, SPATC1, SPATC1L, SPC25, SPDEF, SPDL1, SPDYA, SPDYE3, SPMIP5, SPNS1, SPTBN2, SPTSSB, SPTY2D1, SQLE, SRGAP2B, SRGAP2C, SRGN, SRSF1, SRSF3, SRSF7, SSTR3, ST3GAL4, ST6GALNAC6, STAC3, STAMBPL1, STARD4, STAT6, STEAP1B, STIM2, STK40, STKLD1, STMN2, STOX1, STRADB, STRC, STX16, STXBP5, STXBP6, SULT1A3, SULT2B1, SULT4A1, SUMO3, SUOX, SURF2, SUSD2, SYCE3, SYK, SYNDIG1L, SYT12, TACO1, TACSTD2, TAF1D, TAF6L, TAPBPL, TAS2R3, TASOR, TBC1D10A, TBC1D10C, TBC1D17, TBC1D19, TBC1D28, TBC1D3K, TCAP, TCEAL3, TCF19, TCP10L, TCTA, TECPR2, TENM3, TENT5B, TEX261, TEX264, TEX52, TFAP4, TFE3, TGFBR3, TGM2, THAP10, THAP11, THAP5, THBS1, THEM4, THNSL1, TICAM2, TIGD2, TIGD5, TIGD6, TIMELESS, TIMM10B, TIMM22, TIMP2, TIMP3, TIPIN, TIRAP, TK1, TLCD3A, TLE1, TM4SF19, TM9SF3, TMBIM1, TMC4, TMCC2, TMCO4, TMED3, TMED4, TMED7, TMEM107, TMEM115, TMEM120A, TMEM150C, TMEM158, TMEM167B, TMEM177, TMEM178A, TMEM185B, TMEM198, TMEM200A, TMEM203, TMEM209, TMEM269, TMEM38A, TMEM40, TMEM41B, TMEM50B, TMEM74B, TMEM87B, TMEM91, TMEM98, TMPRSS4, TMPRSS6, TMT1B, TNFAIP3, TNFRSF4, TNFSF18, TNFSF9, TNK1, TNNI1, TNNT2, TNS2, TNS4, TNXB, TOE1, TP53INP2, TP53TG5, TP73, TPPP3, TPSG1, TRAIP, TRANK1, TRIM10, TRIM11, TRIM15, TRIM31, TRIM32, TRIM73, TRIM74, TRIM75, TRIP10, TRMT10C, TRPV3, TRPV4, TSC22D3, TSFM, TSNAXIP1, TSPAN13, TSPAN2, TSPAN5, TSPAN9, TSPYL4, TSSK3, TTC22, TTF2, TTLL10, TTYH1, TUBB2A, TUBB2B, TUBG2, TUFT1, TUSC3, TWIST1, TYMS, TYW2, UAP1, UBE2Q1, UBQLNL, UBTF, UFM1, UFSP1, UGCG, UHRF1, ULBP2, UPK3A, UPP1, UPRT, UQCC3, URM1, USP27X, USP40, USP49, UTP14A, VAMP1, VAMP5, VANGL1, VASH2, VCPKMT, VDAC3, VEGFA, VILL, VPS33A, VSNL1, VWA1, VWA7, WASF1, WASF2, WASHC5, WDR76, WDR77, WDR81, WNT16, WNT4, WNT7A, XRCC2, YAE1, YIPF2, YIPF6, YLPM1, YOD1, YPEL2, YPEL5, ZBED1, ZBED2, ZBED3, ZBED8, ZBED8L, ZBTB10, ZBTB11, ZBTB12, ZBTB18, ZBTB34, ZBTB41, ZBTB43, ZC3H12A, ZC3H4, ZDHHC14, ZEB1, ZFHX2, ZFP36, ZFP62, ZG16B, ZKSCAN2, ZKSCAN3, ZMAT3, ZMYND11, ZNF100, ZNF124, ZNF155, ZNF181, ZNF189, ZNF232, ZNF239, ZNF268, ZNF302, ZNF319, ZNF324, ZNF333, ZNF41, ZNF416, ZNF440, ZNF446, ZNF460, ZNF469, ZNF48, ZNF485, ZNF497, ZNF512B, ZNF518B, ZNF551, ZNF552, ZNF587B, ZNF594, ZNF608, ZNF619, ZNF620, ZNF623, ZNF629, ZNF678, ZNF688, ZNF691, ZNF70, ZNF708, ZNF724, ZNF747, ZNF75A, ZNF777, ZNF780A, ZNF780B, ZNF786, ZNF792, ZNF804A, ZNF805, ZNF827, ZNF83, ZNF837, ZNF860, ZNF91, ZP3, ZRANB3, ZRSR2, ZSCAN29, ZSCAN5A, ZSWIM3, ZWINT
Column: CAC2-42-164-s003.xlsx-HCT116-KO_vs_HCT116-NC_mRNA_DIF-gene_id
Caption: the HCT116‐normal control (NC) cell lines using RNA sequencing and DIA‐MS, respectively (Supplementary Table **S3**)  Supporting information  Click here for additional data file

Genes (1559): AARSD1, ABCB10, ABCC2, ACADM, ACAT2, ACBD3, ACKR3, ACKR5, ACP2, ACP4, ACSBG1, ACSL4, ACSL5, ACSS2, ACTL8, ACTRT3, ADAM32, ADAMTSL4, ADAT3, ADCY10, ADGRF3, ADIPOR2, ADORA1, ADSS1, AGAP2, AGER, AGL, AGPAT4, AGPAT5, AHDC1, AIMP2, AKAP17A, AKNAD1, AKR1C2, AKT3, ALAS2, ALDH1B1, ALDH8A1, ALDOA, ALDOC, ALG1, ALG10, ALG6, ALG8, ALOX5, ALPG, ALPK2, ALPP, AMMECR1, AMN1, AMZ1, ANG, ANGPT2, ANKEF1, ANKFN1, ANKRD10, ANKRD16, ANKRD33B, ANKRD34A, ANKRD37, ANKRD63, ANKRD9, ANTXR1, ANXA10, ANXA8, AOC2, AOC3, AP4S1, AP5B1, APBB1, APOE, APOL3, AQP1, AQP3, ARF4, ARHGAP10, ARHGAP8, ARHGDIB, ARHGEF25, ARHGEF39, ARID3B, ARL17B, ARL4C, ARL5B, ARMC5, ARPC4, ARRDC4, ARTN, ARV1, ASB13, ASF1A, ASF1B, ASIC3, ASIC4, ASNS, ASPM, ASPRV1, ASRGL1, ASS1, ATAD3C, ATF3, ATF5, ATG12, ATG9B, ATL1, ATOH8, ATP6V1E2, ATRIP, AURKA, AURKC, AVPI1, B3GALT6, B3GALT9, B3GLCT, B4GAT1, BAG2, BAIAP2L2, BBC3, BCAN, BCDIN3D, BDKRB1, BDNF, BEND3, BHLHE40, BICDL1, BIRC3, BIRC5, BLOC1S3, BLOC1S4, BMP8A, BNIPL, BORCS8, BRCA1, BRCA2, BRD2, BRD3OS, BRI3, BRICD5, BRIP1, BST2, BTBD19, BTG1, BUB1, BUB1B, C10orf105, C11orf68, C11orf98, C17orf113, C1QTNF1, C1QTNF12, C1S, C1orf50, C2, C22orf23, C3, C6orf120, C6orf141, CA14, CA5B, CA9, CAB39L, CABLES1, CACNA1C, CALB1, CALB2, CALHM3, CALHM5, CAPN12, CAPN14, CAPS, CARD14, CASP10, CASP6, CASTOR1, CATSPER1, CATSPERG, CAVIN1, CAVIN3, CBLN3, CBX2, CCDC102A, CCDC116, CCDC122, CCDC157, CCDC184, CCDC186, CCDC28B, CCDC71, CCDC87, CCDC9, CCL22, CCL26, CCN2, CCNA2, CCNB1, CCNB1IP1, CCNE2, CCNF, CCNG2, CCNJL, CCSER2, CD200R1, CD247, CD27, CD300A, CD5, CD55, CD59, CD6, CD8A, CD9, CDA, CDC25A, CDC45, CDCA2, CDCA8, CDH23, CDHR5, CDK11A, CDK2AP2, CDK5RAP3, CDKN1C, CDKN2D, CDPF1, CDX2, CEBPA, CELA2A, CELA2B, CENPB, CENPF, CENPM, CENPO, CENPS, CEP162, CEP19, CEP295, CEP295NL, CEP41, CEP85L, CFAP157, CFAP184, CFAP20DC, CFAP44, CFAP53, CFB, CHAC2, CHAF1A, CHAT, CHDH, CHMP6, CHP1, CHRNA10, CHST14, CHTF8, CIB1, CIMAP2, CIMIP2C, CIP2A, CIRSR, CISH, CLCN1, CLCN6, CLDN12, CLDN4, CLIC3, CLK1, CLN6, CLSPN, CNTFR, CNTNAP3C, COG2, COG8, COL13A1, COL17A1, COL20A1, COL4A6, COL5A3, COMMD4, CORO2B, COX6B2, CPEB3, CPOX, CPSF6, CPT1C, CREB3L4, CREB5, CREBRF, CRELD1, CRPPA, CRY2, CRYBG2, CRYBG3, CSAD, CSF2, CSH2, CSRNP3, CST1, CSTA, CTDSP1, CTH, CTR9, CTTNBP2, CUEDC1, CUL1, CUX2, CXADR, CXCL8, CXXC4, CXorf38, CYB561D2, CYBC1, CYP11A1, CYP27A1, CYP2E1, CYP4F11, CYP4F12, CYP4F3, CYP4F8, CYP51A1, CYREN, CYTH4, DAB2IP, DAPP1, DARS2, DBNL, DBP, DCAKD, DCBLD2, DCLK1, DCLRE1A, DDIT3, DDN, DDR2, DDX28, DDX47, DENND1C, DENND2A, DENND2C, DENND3, DEPDC1, DEPDC1B, DGCR8, DHCR24, DHCR7, DHDH, DHFR, DHFR2, DHH, DHPS, DHRS13, DHRS2, DHX37, DHX58, DHX9, DIABLO, DIS3L, DLGAP5, DLL3, DLX1, DNAAF10, DNAH17, DNAI2, DNAJB1, DNAJB13, DNAJB2, DNAJB5, DNAJB9, DNAJC11, DNAJC25, DNAJC30, DNASE1L1, DNHD1, DOLK, DPYSL4, DQX1, DRC1, DRC10, DRC2, DRD4, DSC3, DST, DTX3L, DUSP1, DUSP10, DUSP16, DUSP5, DUSP8, DYNC2H1, DYNLT4, DYRK4, E2F2, EBI3, EBP, ECM1, ECRG4, EDN2, EEF2KMT, EEFSEC, EFCAB12, EFCC1, EFNA4, EGLN3, EGR4, EHD1, EID2, EID3, EIF1, EIF1B, EIF2AK3, EIF4A1, ELAC1, ELL2, ELOA, ELOVL5, EMG1, EML2, EMP1, ENC1, ENOSF1, ENOX2, ENTPD1, EOLA2, EPAS1, EPHB3, EPHX3, EPM2AIP1, EPN3, ERCC6L, EREG, ERG28, ESCO2, ETV1, EVA1A, EXO1, EXO5, EXOSC6, EXT1, F10, F11R, F8A1, FA2H, FABP6, FADD, FAHD1, FAIM, FAM111A, FAM111B, FAM131B, FAM177A1, FAM209B, FAM20A, FAM216A, FAM229A, FAM50B, FAM78A, FANCD2, FANCF, FANCL, FASN, FAT2, FBLN2, FBXL19, FCN3, FDFT1, FECH, FEM1C, FEN1, FES, FGD2, FGD6, FGF17, FGF19, FGF22, FGF8, FGFBP1, FGFBP3, FHL1, FIRRM, FJX1, FKBP11, FKBP1C, FKBP5, FKRP, FMNL3, FMO4, FN3K, FNDC8, FOLR1, FOXA2, FOXA3, FOXO3, FOXRED1, FOXRED2, FPGT, FRAT1, FRMD4B, FRZB, FSCN2, FTL, FTSJ3, FUS, FUT3, FXYD7, FZD5, FZD9, GABARAPL1, GABRG2, GADD45A, GADD45B, GADD45G, GALNT1, GALNT3, GALNT7, GAST, GATA5, GBP2, GCK, GCNT4, GCOM1, GCSAM, GDA, GDAP1, GDF15, GEM, GEMIN4, GEMIN7, GEN1, GFOD1, GFPT1, GINS2, GINS4, GJA1, GJB2, GJB3, GK, GKAP1, GLI1, GLIPR1, GLIS3, GLUD1, GLUD2, GM2A, GNA15, GNAL, GNLY, GOLGA2, GOLGA6L10, GOLGA6L9, GOLT1B, GOPC, GP1BA, GPATCH4, GPD1, GPER1, GPR137C, GPR15, GPR3, GPRC5A, GPT, GRHL3, GSDMB, GTF3C6, GTSE1, GUCA1B, GYS1, H2AC19, H2AC20, H2AC6, H2AX, H2BC11, H2BC18, H2BC21, H3C10, HABP4, HAP1, HAPLN2, HAPLN3, HARBI1, HASPIN, HAUS8, HBE1, HBEGF, HBG2, HBP1, HCN3, HDDC3, HDHD3, HEBP1, HECA, HECW2, HERPUD1, HES4, HFE, HGH1, HIGD1B, HKDC1, HLA-B, HLA-DOB, HLA-DQA1, HLA-E, HMGCR, HMGCS1, HMGN2, HMMR, HNF4A, HNF4G, HNRNPM, HOMEZ, HOXA7, HOXB13, HOXB2, HOXC4, HPS6, HRCT1, HRNR, HS3ST3B1, HSD11B2, HSP90B1, HSPA1A, HSPA1B, HSPA1L, HSPA5, HTR1B, HYCC2, HYLS1, HYPK, ICAM1, ICAM5, IDI1, IFFO1, IFFO2, IFI27, IFI30, IFI6, IFIT5, IFITM1, IFITM10, IFT46, IFT56, IFT70A, IGF2BP3, IGSF22, IGSF8, IKBKE, IL11, IL12A, IL12RB2, IL15, IL17B, IL18BP, IL20RA, IL31RA, IL32, INKA1, INO80B, INSIG1, INSYN1, INTS14, INTS5, IPO9, IQCC, IRAK1BP1, IRF6, IRF7, IRS2, IRX4, IRX6, ISG15, ISG20, ISL2, ITGB2, ITPRIPL1, IZUMO4, JADE2, JAGN1, JMJD7, JOSD2, JUN, JUNB, JUND, KAT14, KCMF1, KCNJ14, KCNK13, KCNK3, KCTD11, KCTD14, KCTD7, KHDC1L, KHDC4, KIAA0040, KIF11, KIF15, KIF17, KIF20A, KIF23, KIF24, KIF4A, KIF7, KISS1, KISS1R, KLF6, KLF7, KLF9, KLHDC7A, KLHL15, KLHL23, KLHL24, KLHL27, KLHL28, KLRC2, KLRD1, KPNA2, KRCC1, KRT10, KRT14, KRT15, KRT16, KRT20, KRT34, KRT4, KRT6A, KRT6C, KRT7, KRT86, KRTAP2-2, KRTAP2-3, KRTAP2-4, KRTAP3-1, KRTAP4-9, KRTDAP, KYAT1, L3MBTL1, LACTB2, LAMA3, LAMB2, LAMB3, LAMC2, LATS2, LBHD1, LBX2, LCA5L, LCAT, LCMT2, LCN2, LCP1, LDLR, LEMD1, LENG8, LENG9, LFNG, LGALS7, LGALS7B, LGALS9, LGI4, LGR4, LIPG, LMAN1, LMAN2L, LMNB1, LMTK3, LONRF2, LPIN1, LRATD2, LRIF1, LRP11, LRR1, LRRC45, LRRCC1, LRTM2, LTA, LTN1, LVRN, LY6K, LYL1, LYNX1-SLURP2, LYPD3, LYRM2, MAB21L4, MAEA, MAFF, MAFK, MAGEB1, MAGEB17, MAGEB3, MAJIN, MALL, MAML2, MAML3, MAP1A, MAP1LC3B, MAP3K13, MAP3K14, MAP3K8, MAP7D2, MARCO, MATR3, MB21D2, MBD1, MBD6, MBLAC2, MBNL2, MBOAT2, MCM10, MCM2, MCM3, MCM4, MCM5, MCM6, MCM7, MED7, MED8, MEF2C, MEF2D, MEIOSIN, MEIS2, MEPCE, MEX3A, MEX3B, MFN1, MFSD2B, MGAT2, MGLL, MICA, MICB, MID2, MINDY2, MIPEP, MIS12, MISO1, MKI67, MKNK2, MLC1, MLKL, MMACHC, MMP1, MMP28, MMRN2, MMUT, MOCS3, MORC2, MPZL3, MRAP2, MRFAP1L1, MRM2, MROH8, MRPS11, MRTO4, MSLN, MSMO1, MT-CYB, MT1E, MTERF3, MTHFR, MTUS1, MUC4, MVD, MVK, MXD1, MYB, MYBL2, MYCL, MYD88, MYH14, MYH15, MYL2, MYO5C, NAA80, NAE1, NASP, NCAPG, NCAPH, NCBP1, NCOA5, NDC80, NDUFV2, NECTIN3, NEDD9, NEIL3, NEK3, NETO2, NEU1, NEURL3, NFKB1, NFKBIA, NGLY1, NHLH1, NKX2-8, NKX6-1, NLRP1, NLRP5, NMNAT1, NOCT, NOP2, NOP56, NOTCH1, NOTCH4, NPC1L1, NPIPA7, NPPC, NR1D1, NR1I3, NR4A1, NR5A2, NRGN, NRIP2, NT5M, NTAQ1, NTN5, NTSR1, NUAK2, NUDT18, NUDT19, NUDT7, NUF2, NUP88, NUPR1, NXNL2, NYAP1, ODC1, OIP5, OPN1SW, OPRL1, OPTN, ORC5, OSBP, OSM, PABIR1, PABPN1L, PAM16, PARD6B, PARP11, PARPBP, PARS2, PBRM1, PBX4, PCDH12, PCDH7, PCDHAC2, PCDHGA10, PCDHGB7, PCK1, PCLAF, PCSK9, PDE3B, PDE4B, PDF, PDIA4, PDLIM5, PDZK1IP1, PEA15, PEAR1, PER1, PEX12, PEX3, PFAS, PFKFB2, PGAP4, PGLYRP3, PGPEP1, PHC2, PHF1, PHF7, PHKG1, PHLDA2, PHLDB2, PHOSPHO2, PI4K2A, PIF1, PIGA, PIGL, PIGM, PIGW, PIK3IP1, PIM1, PIM3, PIMREG, PINK1, PIP4P1, PJA2, PKD1L2, PKD2, PKIB, PLA2G2A, PLA2G4C, PLAC9, PLAG1, PLAGL1, PLCD1, PLD4, PLEKHA4, PLEKHG2, PLEKHG4, PLEKHG6, PLK1, PLK2, PLK3, PLK4, PLOD2, PLPP5, PLPP6, PMEPA1, PNMT, PNPLA3, PNPLA8, POFUT1, POFUT2, POGLUT1, POGLUT3, POLA1, POLDIP3, POLE, POLN, POLQ, POLR1A, POLR2J3, POLR3C, POLR3H, POP1, POTEF, PPEF1, PPP1R10, PPP1R15A, PPP1R15B, PPP2R1B, PPP3CA, PPT1, PPTC7, PRDM10, PRF1, PRICKLE2, PRIM1, PRKAA2, PRKACB, PRKAR1B, PRKCQ, PRMT6, PRR19, PRR22, PRSS22, PRSS53, PRSS8, PSD4, PSKH1, PSMG1, PSPN, PTER, PTGDS, PTGS1, PTK6, PTPN1, PTPN7, PTPRJ, PTPRM, PWP2, PWWP3B, PXMP2, PYCR3, PYM1, QPCTL, QSER1, RAB15, RAB23, RAB27B, RAB30, RAB33B, RAB38, RAB3A, RAB3B, RAB41, RAB5B, RAD50, RAD51D, RAET1G, RAET1L, RALGDS, RANBP6, RASD1, RASD2, RASSF1, RASSF5, RBBP9, RBL1, RBM15, RBM15B, RBM24, RBM44, RBP5, RCBTB2, RDH16, REC8, REL, REM2, RET, RGPD6, RGS16, RGS2, RGS5, RHBDL1, RHOB, RHOF, RIN3, RINL, RIOK3, RIOX1, RIPK1, RMDN2, RNASEH2B, RND3, RNF103-CHMP3, RNF112, RNF152, RNF170, RNF225, RNF39, RNF43, ROCK2, RPAP2, RPE65, RPP25, RPP25L, RPRD2, RPTOR, RRAD, RRAS, RRM2, RRP12, RRP1B, RRS1, RSRP1, RWDD2B, RWDD3, S100A14, S100P, S1PR2, SAA1, SAA2, SACK1D, SACK1E, SACK1H, SALL4, SAMD11, SAMD13, SAMD3, SAMD5, SAMD9, SASH3, SAT1, SAXO4, SBDS, SBNO2, SBSN, SC5D, SCD, SCLT1, SCML1, SCNN1G, SCT, SDC4, SDCBP2, SDR42E1, SDSL, SEC14L4, SELENOI, SELL, SEMA3A, SEMA7A, SENP8, SEPHS2, SERF1B, SERHL2, SERPINA1, SERPINB7, SERPINE1, SERPINF2, SERPING1, SESN2, SETMAR, SEZ6, SEZ6L2, SFPQ, SFTPA2, SFXN2, SGK2, SGO1, SGO2, SH2B3, SH2D3A, SH2D4A, SH2D6, SHCBP1, SHF, SIGLEC1, SIGLEC10, SIRPA, SIRT5, SIRT7, SIX2, SKA3, SKIDA1, SLC10A4, SLC15A2, SLC16A13, SLC16A4, SLC16A6, SLC19A1, SLC1A4, SLC1A6, SLC20A1, SLC22A17, SLC22A31, SLC25A1, SLC25A10, SLC25A13, SLC25A25, SLC25A27, SLC26A1, SLC28A2, SLC2A14, SLC2A3, SLC30A1, SLC35C1, SLC35E2B, SLC35E3, SLC35E4, SLC35G1, SLC35G5, SLC38A1, SLC38A7, SLC43A3, SLC5A3, SLC6A17, SLC7A2, SLC9A9, SLCO3A1, SLPI, SMC2, SMIM10L2A, SMPDL3B, SMTNL1, SNAI2, SNN, SNX22, SNX31, SOCS1, SOX12, SPACDR, SPARC, SPATC1, SPATC1L, SPC25, SPDEF, SPDL1, SPDYA, SPDYE3, SPMIP5, SPNS1, SPTBN2, SPTSSB, SPTY2D1, SQLE, SRGAP2B, SRGAP2C, SRGN, SRSF1, SRSF3, SRSF7, SSTR3, ST3GAL4, ST6GALNAC6, STAC3, STAMBPL1, STARD4, STAT6, STEAP1B, STIM2, STK40, STKLD1, STMN2, STOX1, STRADB, STRC, STX16, STXBP5, STXBP6, SULT1A3, SULT2B1, SULT4A1, SUMO3, SUOX, SURF2, SUSD2, SYCE3, SYK, SYNDIG1L, SYT12, TACO1, TACSTD2, TAF1D, TAF6L, TAPBPL, TAS2R3, TASOR, TBC1D10A, TBC1D10C, TBC1D17, TBC1D19, TBC1D28, TBC1D3K, TCAP, TCEAL3, TCF19, TCP10L, TCTA, TECPR2, TENM3, TENT5B, TEX261, TEX264, TEX52, TFAP4, TFE3, TGFBR3, TGM2, THAP10, THAP11, THAP5, THBS1, THEM4, THNSL1, TICAM2, TIGD2, TIGD5, TIGD6, TIMELESS, TIMM10B, TIMM22, TIMP2, TIMP3, TIPIN, TIRAP, TK1, TLCD3A, TLE1, TM4SF19, TM9SF3, TMBIM1, TMC4, TMCC2, TMCO4, TMED3, TMED4, TMED7, TMEM107, TMEM115, TMEM120A, TMEM150C, TMEM158, TMEM167B, TMEM177, TMEM178A, TMEM185B, TMEM198, TMEM200A, TMEM203, TMEM209, TMEM269, TMEM38A, TMEM40, TMEM41B, TMEM50B, TMEM74B, TMEM87B, TMEM91, TMEM98, TMPRSS4, TMPRSS6, TMT1B, TNFAIP3, TNFRSF4, TNFSF18, TNFSF9, TNK1, TNNI1, TNNT2, TNS2, TNS4, TNXB, TOE1, TP53INP2, TP53TG5, TP73, TPPP3, TPSG1, TRAIP, TRANK1, TRIM10, TRIM11, TRIM15, TRIM31, TRIM32, TRIM73, TRIM74, TRIM75, TRIP10, TRMT10C, TRPV3, TRPV4, TSC22D3, TSFM, TSNAXIP1, TSPAN13, TSPAN2, TSPAN5, TSPAN9, TSPYL4, TSSK3, TTC22, TTF2, TTLL10, TTYH1, TUBB2A, TUBB2B, TUBG2, TUFT1, TUSC3, TWIST1, TYMS, TYW2, UAP1, UBE2Q1, UBQLNL, UBTF, UFM1, UFSP1, UGCG, UHRF1, ULBP2, UPK3A, UPP1, UPRT, UQCC3, URM1, USP27X, USP40, USP49, UTP14A, VAMP1, VAMP5, VANGL1, VASH2, VCPKMT, VDAC3, VEGFA, VILL, VPS33A, VSNL1, VWA1, VWA7, WASF1, WASF2, WASHC5, WDR76, WDR77, WDR81, WNT16, WNT4, WNT7A, XRCC2, YAE1, YIPF2, YIPF6, YLPM1, YOD1, YPEL2, YPEL5, ZBED1, ZBED2, ZBED3, ZBED8, ZBED8L, ZBTB10, ZBTB11, ZBTB12, ZBTB18, ZBTB34, ZBTB41, ZBTB43, ZC3H12A, ZC3H4, ZDHHC14, ZEB1, ZFHX2, ZFP36, ZFP62, ZG16B, ZKSCAN2, ZKSCAN3, ZMAT3, ZMYND11, ZNF100, ZNF124, ZNF155, ZNF181, ZNF189, ZNF232, ZNF239, ZNF268, ZNF302, ZNF319, ZNF324, ZNF333, ZNF41, ZNF416, ZNF440, ZNF446, ZNF460, ZNF469, ZNF48, ZNF485, ZNF497, ZNF512B, ZNF518B, ZNF551, ZNF552, ZNF587B, ZNF594, ZNF608, ZNF619, ZNF620, ZNF623, ZNF629, ZNF678, ZNF688, ZNF691, ZNF70, ZNF708, ZNF724, ZNF747, ZNF75A, ZNF777, ZNF780A, ZNF780B, ZNF786, ZNF792, ZNF804A, ZNF805, ZNF827, ZNF83, ZNF837, ZNF860, ZNF91, ZP3, ZRANB3, ZRSR2, ZSCAN29, ZSCAN5A, ZSWIM3, ZWINT
Column: CAC2-42-164-s003.xlsx-HCT116-KO_vs_HCT116-NC_mRNA_DIF-gene_name
Caption: the HCT116‐normal control (NC) cell lines using RNA sequencing and DIA‐MS, respectively (Supplementary Table **S3**)  Supporting information  Click here for additional data file

Genes (351): ABCB8, ACAA2, ACAD11, ACAD9, ACBD7, ACP2, ACSF3, ACYP1, ADAM10, ADSL, AHCY, AKT1S1, ALDOA, ALDOB, ALKBH7, ANK2, AP3B1, AP3M2, APOOL, ARGLU1, ARHGAP32, ARHGEF10, ARL15, ARL3, ARL6IP5, ARMCX3, ASF1A, ASNS, ATG2A, ATG5, BAX, BCS1L, BDH1, BKGD, BLTP3A, BRI3BP, BZW1, C1orf35, C5orf15, CAMK1, CAMK2D, CAT, CAV1, CCNC, CD2AP, CD58, CDK12, CDK5RAP1, CDKN1A, CDYL, CERS2, CFAP20, CFL2, CLK3, CLPP, CLU, COG2, COPS6, COPS7A, COQ7, COX5B, COX7A2, CRABP2, CREG1, CRIP2, CRYZL1, CTBP1, CTPS2, CTSD, CTSL, CUL5, CYP4F11, DARS2, DCAKD, DDX19A, DECR1, DHCR24, DHX35, DHX36, DIP2A, DMAP1, DNAAF5, DNAJB2, DNAJB4, DNAJC19, DNAJC21, DNAJC5, DTX3L, DUS2, EARS2, EIF4EBP2, EMC1, EMG1, ENOSF1, ERAL1, ERCC2, ERP29, ESPL1, ETHE1, FAM117B, FAM20B, FDFT1, FER, FIG4, FIGNL1, FKBP4, FN1, FXN, GALNS, GALNT12, GAMT, GART, GBA1, GGA3, GINS4, GNE, GNS, GOLGA7, GPCPD1, GPI, GSK3A, GSN, GTF2H4, HDAC6, HDHD5, HEATR1, HEBP2, HEMK2, HERC4, HMGB2, HPRT1, HSD17B12, HSD17B8, HSPB1, HSPG2, HSPH1, HUS1, IARS2, ICAM5, IFIT5, INTS10, ITPR2, ITPRID2, JADE3, JAGN1, JPT1, KRT8, LAGE3, LAMB3, LARS1, LGALS3BP, LGALSL, LIPA, LMAN2, LMAN2L, LONP1, LZIC, MANBA, MAPK9, MCAM, MCRS1, MED8, MEPCE, MFN2, MGAT5, MICU1, MIS12, MLF2, MMS22L, MPI, MRM3, MRPL32, MRPL51, MRPS12, MRPS27, MRPS9, MTAP, MTHFD2, MYCBP2, MYD88, MZT1, NARS1, NCAPG, NDC80, NDUFA11, NDUFS1, NELFCD, NFKB1, NIBAN1, NIP7, NKRF, NLRP2, NLRX1, NOL12, NR2C2, NRF1, NSUN4, NUDCD3, NUDT21, OGFOD1, OPTN, ORC3, OSBPL6, OXNAD1, P3H3, PAICS, PAK1, PARD3, PASK, PAXX, PCSK9, PCYOX1, PDLIM1, PDPR, PDXDC1, PEF1, PGK1, PHB2, PHF23, PHYH, PIGG, PIK3C3, PKN2, PKP3, PLOD2, PNPLA8, PPFIBP1, PPHLN1, PPP1R21, PPP3CB, PRKDC, PROM1, PRPS2, PRSS8, PRXL2A, PSME4, PTBP1, PTPRJ, PUSL1, RAB11FIP1, RAB9A, RABGAP1L, RABIF, RAD50, RAD51AP1, RAN, RAP1GAP2, RARS2, RHOC, RHOG, RHOT1, RIGI, RNF168, RNF20, RNPC3, RPL10L, RPL7L1, RPS4X, RPS6KA5, RRM1, RRN3, RXRA, S100A10, S100A14, SACM1L, SAE1, SARS2, SASS6, SBDS, SCARB1, SCO1, SDF2L1, SDHB, SDHD, SFXN4, SKP2, SLC16A1, SLC25A6, SLC27A2, SLC27A3, SLC35B2, SLC4A2, SLC7A5, SLIRP, SLMAP, SMARCD1, SMG9, SNRPD3, SPC25, SQLE, SSNA1, STARD10, STARD7, STBD1, STXBP4, SUCLA2, SUPT7L, SURF1, SWAP70, TACC3, TAF15, TAGLN2, TBL2, TGS1, THOC1, TIMM21, TIMM22, TIMP2, TINAGL1, TLK2, TM9SF4, TMED1, TMED2, TMEM106B, TNPO2, TNS3, TOMM5, TOR4A, TP53BP1, TRAPPC4, TRIO, TSPYL1, TTC19, TTF1, TUBB2A, TUBB3, TXN2, U2SURP, UBASH3B, UBE2H, UFC1, UFL1, UNC93B1, USP5, UTRN, VCL, VMA22, VPS25, VPS39, WARS1, WDR13, WDR62, WDR73, WIPF2, WNT16, XPNPEP3, XPOT, YIPF5, ZFC3H1, ZNF280C, ZNRD2
Column: CAC2-42-164-s003.xlsx-HCT116-KO_vs_HCT116-NC_PROT_DIF-Protein_name
Caption: the HCT116‐normal control (NC) cell lines using RNA sequencing and DIA‐MS, respectively (Supplementary Table **S3**)  Supporting information  Click here for additional data file

Paper: PMC8822592
